Paper: PMC11657947
Gene lists read by software from the paper's tables and supplementary files (Rummagene). Names were converted to human gene symbols, whatever the organism studied; row order is not kept.

Column: 40001_2024_Article_2153.nxml-Table_1-mRNA
Genes (43): CYP24A1 CTNNBIP1 ADAMTSL3 TCN1 USP9Y ARHGEF3 PRELP NPR3 UTY NGEF DDX3Y PITX2 LRRK2 MMP12 NR1D2 IGFBP6 CST1 GPRIN2 RLIM TMSB4Y RAB6A CDSN PNLIPRP3 ARPIN HLA-DRB5 HBA2 GJA1 RPS4Y1 HBA1 SMIM14 EIF1AY HBB PER3 TEF FER1L6 HYCC2 ISY1-RAB43 TRPM1 ZFY TMEM168 ARRDC4 PRLR KDM5D

Column: 40001_2024_2153_MOESM1_ESM.xlsx-Sheet1-overlapped_mRNA
Genes (1800): PLEKHA1 ITGB8 HINFP TMEM186 JOSD2 APCDD1 ID3 IER5 NDFIP2 ABHD14A-ACY1 ZNF132 H4C4 PMAIP1 CD81 DEFB4A CCDC190 ALK C21orf91 UBTD1 RLIM ELOVL4 DNASE2B OXLD1 SLC61A1 SPPL3 SHANK2 USP9Y TYMP ADGRL3 IGFBPL1 COX6B2 SLC37A4 MGAM ADORA2B POU6F2 DMXL1 KLHL18 PLP1 ZNF184 TMC6 PVR PLXNA1 PCDH18 NPIPB15 TPMT HTD2 BEAN1 DHCR24 EEIG2 SRC RETSAT TMEM37 TPGS2 HTR7 THAP9 NPNT TEF NDUFB6 SIX5 CCDC33 KAZN TNFRSF10B MMADHC S100A3 VSIG8 FJX1 MROH6 TIAM1 TBC1D2 LTB4R2 ZP3 LAMB4 SLC4A11 PRLR ARL6IP1 GIPC1 H2AC4 FIBIN DND1 NECTIN4 MYBPHL H4C1 TCN1 GPR22 MYCL FAM20C STAP2 ASDURF HACD1 PRNP AHNAK2 TRMU VNN2 KCNIP1 UQCR11 DMTN GTF2H2C_2 WDR18 GALNT11 NTN3 MFSD11 LAMTOR4 CDC42BPG ZDHHC21 TRAPPC3 CCDC85B SLC39A6 C12orf75 HBA2 PCDH11Y FER1L6 FHL2 PVALB FBXW10B PROCR PTPRU ACOT11 RHBDD2 ADIRF EIF1AY IL7 IMPG1 TPST2 OR2T29 ZFYVE27 ADD2 FBXL15 PAOX CIMIP7 CLN6 CLCN5 PTDSS2 EVA1C TMBIM1 LMO7 AGXT2 ZDHHC11 SOX18 PLSCR3 C11orf42 ZNF598 SLC26A3 SERPINB7 FRMPD1 CEMP1 ZNF117 KCNIP3 COX6B1 POU5F1 PLD1 ACTR1B KATNB1 ZNF846 ZNF772 FCGR3B B3GALNT1 MACC1 RBBP8 FFAR1 ARAP2 GNB2 PINLYP TMEM102 SINHCAF TUBB3 PLGRKT MRRF SLC9B2 HLA-DRB5 ELMO3 KRT7 DSG2 ADTRP SIRT7 KIF25 EXTL3 POU5F2 PEDS1-UBE2V1 RNF43 PLCH2 SLC2A13 RPS21 MDH1 UBA52 SMUG1 ADGRB1 RFX8 USH2A DEFB104A RNF207 TMCC3 ACAP3 PEG3 KRTAP5-9 CGB5 ITGB4 SLC26A9 TMPRSS13 HS3ST3B1 PPP1R3A ZNF497 MMP24OS CCDC154 GPR153 C19orf33 URB2 LRATD1 ZDHHC13 CTAGE4 RNH1 RGS4 EFNB1 SCN7A HSFX2 DTX4 SFTPD SLC25A17 EPS8L2 PLAC8L1 SLC35A2 FRAS1 PRDX1 DCBLD2 TIGD5 EGLN2 PPTC7 CSGALNACT1 KY NDUFB8 ZBTB42 BLOC1S3 CKM GARIN5B WDR81 MCC FDCSP LRRC41 RPS16 KCNMA1 TIMM29 SKIC2 COG4 LTAP1 DUOXA1 ATG7 AP2S1 PLA2G4A N4BP1 DNAJC5 ZNF878 PHYHD1 KLHL21 LRRC8D ZFY CT45A10 ARL5B LIPE TENM3 FSD1L CIMAP1A FCGBP DUOX1 ARHGAP5 RAB27A COQ8B ZNF615 GRAMD2A CFAP20DC LAMTOR3 ALDH1A3 EPB42 MGAT4B RAB24 COMMD4 SLC17A9 ANXA2 XDH RBM41 S100A16 PTPN13 BDKRB1 BLCAP RPL31 CRLS1 CREB5 SMYD1 PSMA7 MXRA7 GPC4 PCDH10 SDR16C5 BCAP31 ITGA3 LGR6 AHRR HELZ2 GJA9 ELOVL5 NUDT14 ARMC5 ANXA8 IFNE EPHA7 SERPINE1 CDC42EP4 DLG5 HES1 AVPI1 GUCY2C KCNJ15 CYP27C1 PHLDA2 XPR1 S100A8 SLC39A1 AKR1B15 OGFOD2 ERAP1 CACNA1S HYCC1 RGS1 AWAT1 TMEM87B RFX3 CLDN12 TMEM154 MAIP1 ZNF16 CD47 CERS3 SCARF1 KCP CAVIN3 FBXO36 POC1B NUP85 TIMM8B RNF225 ACSM6 ADH1B MFSD1 DDR1 MPZL3 PSMB5 BLOC1S2 SCP2 IGSF8 ZNF219 TMEM54 HBB NIBAN2 ISG15 H2BC9 CYBA PLEKHG3 CD151 GLCE IGFL2 TFEB ST14 TNS4 TGFA NCF2 CLDN5 HSPH1 DCN PNPLA7 TUSC3 OVOL3 SLPI TMPRSS11D MRI1 PROX2 NODAL SPHK2 NEDD4L TRPS1 RPL18A PROSER2 NGEF NT5C3A SLC16A2 SAA2 INAFM1 ARMC1 TMEM203 TMEM120A NMNAT3 LRRK2 LARGE2 SLC22A14 CNTD1 CLDN3 SMPX FHDC1 GMFB SEMA3B LANCL1 RETREG3 SRRM4 PLK2 SLC22A4 CNEP1R1 NUDT22 SLC2A8 PPFIA4 VGLL2 GNA15 SPSB3 OCLN ABCB10 CPA4 SAMD11 NAA20 ABHD12B RNASE13 HS3ST1 ATP6V1C2 H4C16 IQSEC2 CDH19 AQP9 LRG1 GAPDHS C4B ZDHHC20 ZNF628 PMP2 SLC22A17 NECAB3 PNLIPRP3 RGS20 JAG1 PGBDF ABCA13 BMAL2 AJUBA CSAG1 RND3 ADAM8 DERL3 TXNRD3 HYAL1 PDLIM4 FAM135A AKR1B1 CPOX TMEM141 VWA5B2 MOCS2 CST6 LNX1 NBEAL1 FAAP100 DGAT2 PROK2 DNPEP LRRC14 C19orf12 MICALL2 LRRC8B EHD1 PPP1R42 STK32C LURAP1L ACADS FERD3L HYAL4 BMP2 IL6 PDZD7 ZBTB7C FAM229A AGO2 INSR CDCA4 KDM5D SPINT1 IL31RA PLPP2 RIOK3 SCGB1A1 DUSP3 CNTN1 NLGN4Y PANK2 RPS3A NCAPH2 ESRRA PGAP2 SLC11A1 LMBR1L TSPAN10 ITGAV SMIM3 COL28A1 ANKRD9 S100P AP1S1 WNT5B CENPX RPS8 NDUFB2 SFT2D2 GBGT1 TBC1D8 SCARB2 ZNF41 PAQR3 SNAPC2 RXRB TMC4 QRFPR VARS2 AP2A1 LGR4 HARBI1 C6orf120 B3GALT4 KIFC3 UGT1A10 BRICD5 TMEM190 SERTAD1 SACK1E ITGB3 DENND2B CBLN1 PSD HYCC2 SCAMP1 TMEM59 ATP9A HIPK1 LAMC2 WFDC3 AQP11 AGFG1 H3C1 COX8A DTX1 FAM167A APH1A LY6E FBXL6 ECHDC3 RAB6A WDR77 NDUFAF8 POLR2M COX7A2L HBA1 GCGR ZBTB41 ETV7 ELFN2 NIPSNAP3A PDXK NPIPB9 ATL2 SLC6A9 ANKLE2 CLDN19 RFX2 YIPF4 XK BBOX1 CEP15 NR2F6 GCLM PRICKLE4 FAAH SGPP1 MYL12B ATP6V1F RPL22L1 MYL1 H4C14 VWA7 CFAP100 AMY1C SORT1 CNTN3 TBL1Y CCDC146 CFAP157 CDSN RPL41 ZC3H12C CUEDC1 CD36 ZNF600 RIPK4 HSPB8 PDZK1IP1 CCDC180 SYT17 TEKTIP1 TJP3 SEMA3C ADGRE2 ZDHHC12 AGPAT4 SPPL2B ARRDC1 CHID1 TONSL S100A12 GALK1 MICOS13 HARS2 ATG16L2 COX7C CTSV HYAL3 RAB11FIP5 MYH8 CCDC22 ZFYVE21 MAMDC2 INAVA EIF3CL RRM1 CACNA1B DBNDD2 DPP10 SS18L2 NKD2 TSPO CCNQ LSR TSPAN17 H2AC6 AP4M1 CMKLR2 MMP28 NPTN LRRC8E SNX17 CAMKV GINS1 SUMF1 PGAM1 MPZ UHMK1 NAAA CDKN1A LAGE3 CHMP1A IGSF3 NEK9 NET1 H3C7 YAP1 NRAP ITGA2 PEX2 NRM PAQR5 C5orf24 SCOC CXCR1 PNLDC1 SYNJ2BP-COX16 YDJC AP5Z1 C1orf74 ALG10B NUTM2B TM2D3 FBXO28 TMEM134 RSPH6A BTBD3 SLC12A2 LAMA3 NUTM2A GRAMD1B UBB TMSB4Y PIGW KLHDC8B KIF7 CALHM3 C5orf47 TNFRSF12A ZBED8 KDM4E FASTKD4 BEND2 CNGB1 SLC2A9 PGAM2 ISY1-RAB43 MAMSTR FSIP2 VSNL1 CD300H C4B_2 SLC1A1 LRP3 SERPINB8 ITPA GTF2H3 MISP TNFRSF6B TMEM132A PGK1 CHRNA9 MYO6 TAS2R5 YIF1B SLC33A2 KCTD6 SLC4A5 IFI27L2 RDH10 KRT14 MAFA H2BC11 PHLDA3 CBARP TRPM4 DRD5 RAB27B COL17A1 ADGRG3 NIM1K ARHGAP32 RHBDF1 PTGES2 C5AR1 IRF2BPL ALKBH4 DLGAP1 MYH2 MRGBP DCDC2B CLCNKA SYPL1 TF MINPP1 RPL9 RASSF7 H3C14 ZFP57 ZIM2 GDF15 IL20RB PRSS8 NADK INSYN1 MMP15 RNF135 H4C2 SLC67A1 TSPAN1 RNASE7 IPO13 PER2 IFRD2 CLN8 HS6ST2 MSX2 DDT LAMB3 RAP2B POMGNT1 ZMAT3 TRIAP1 ADAMTSL5 GPR35 DGCR6 SPG21 AP1M2 PTRH1 CFAP410 SLC75A1 ACSBG1 DNAJB7 CD58 ARHGEF4 CMPK2 CDC25B TST RCBTB2 BBLN PLEKHN1 CCDC24 AGBL4 NR1D2 P3H2 SLC10A3 SH2D3A UCN2 PCSK4 MT1E TAS2R3 CLEC7A THAP11 GPAA1 NIT2 TMEM184A GBP7 DENND2C B3GNT5 HHIPL2 VPS29 SP6 PAMR1 MEI4 NME3 SHC2 NIPAL1 RND1 BTG3 ARRDC2 TUBB1 CDH7 TMEM238 OR11A1 DHRS3 TLE5 BAIAP2 GPR39 RHPN1 INTS5 SNTB1 MAP2K3 GPR87 TNP1 FSTL3 SEMA4B ARVCF ABCC3 SLC22A13 ABHD17A BEST3 PEX13 MSH4 HES2 PRKAB2 AOC2 CTRL LCAT MEGF11 PDSS1 MRM3 YPEL1 SPSB2 PPP2R5B NRIP3 TWF2 LCN2 KLK14 LIPK ZNF432 DOK7 SPINT2 NAPRT GPRC5A LYPLA1 VPS37A MRPS16 CTBP2 CBX1 P2RY1 CLDN11 MMP12 GPC1 OPLAH PEX19 SLCO4A1 TSKU IL1RAPL1 CLCN7 TGM4 ZNF879 RPUSD2 HSDL1 PAXX FAM20A TAS2R43 SLC2A12 MCRIP1 OR5K1 FAM120C CEP76 SORL1 WHR1 TSSK1B EFNB2 LSS CAPZB CPNE8 TPPP EVA1B PROM2 PFKP MYO19 CARD19 GSTP1 C1orf122 PSCA LRRC75B RIC8A CYP24A1 ANXA8L1 CORO7-PAM16 NR1D1 ZNF440 SERPINB3 MCMDC2 ABCG1 MFSD2B TMEM147 TMEM265 PPP4C SLC25A51 TRIQK CNBP SLC6A5 COPRS TMPRSS11F NRG1 MUC22 CLDN16 TBC1D7 ANKFY1 SGPP2 CACFD1 FMN2 GSTA3 LDAF1 RRM2B SLC25A29 GPN3 APPBP2 ELF3 SPHK1 TMEM9 ZNF579 ATOSB RAB4B GFRA3 HLA-DQB1 GPR158 CD59 KDF1 MT1X DDX3Y POLRMT ACTN2 ZFP42 ACOT1 RPS27A TGFB2 DGCR6L GCSH ANKRD2 VN1R2 FANCL CELSR2 RASGEF1B TPRA1 ALKAL2 KRT16 XYLT1 ATP23 PI3 ZNF428 HOOK2 DGCR2 NKAIN4 TMEM126A SPTB CD82 SELENOH SLC38A1 CDK3 PGLS PPP2R1A FBXL5 NKD1 TMEM204 DRP2 GCKR ITLN2 RPS15 MKRN3 SLC26A1 CHRNA10 SRD5A1 AGTRAP OCA2 STRIT1 NXT2 CDH3 PSG9 RGL2 IFNK SLC8B1 HEBP2 PPP1CB RBP4 MINDY4B SDK2 SLC12A9 RELL1 SEC14L4 ZNF426 AMTN RBP3 BPIFB4 ST6GALNAC2 MICAL2 EIF6 PLS3 MICA SDF2 JRK GRIP1 H3C6 ISLR2 GPAT3 ECT2L HEPHL1 FAM171A2 LGALSL SSX2 PDZD2 SAA4 GFPT2 SLC19A2 SLC9A3 FLYWCH1 MXD3 TMPRSS4 TBATA TNK1 CTNS IL20 TSPAN4 AANAT CYFIP1 HES4 YWHAZ OBSL1 MFRP PAX3 EXOC3L1 TNNC1 TSSC4 WNT3A GNAI1 GJB3 ATP5PD ACOX1 RNF6 CYREN NRIP1 MFSD2A RNF128 COL4A5 C12orf76 RNPEPL1 LANCL3 ADAT3 CLDN4 IL1RAP TNKS2 SERPINB1 ARPIN YRDC C11orf16 ASB13 TINAGL1 WNT5A PPP2CA SLC6A14 STRA6 CAV2 IBA57 MOB1A LMNTD2 PLIN3 PERP DDIT4L NSUN7 SENP8 LRP12 CIAPIN1 IMMP1L RLN1 LMAN2L OR2A7 MIEF2 NR4A2 GABBR1 ELF2 SIVA1 BLZF1 TSEN34 ADGRF4 UBL5 CPEB2 CAMK2A DCP2 ATP6V1H GGTLC2 SLC4A1 ENO4 PTCD1 WSB2 ATP1A2 BTG1 ZNRF3 PAQR7 RPL10 KDSR KRTAP3-2 KCNK10 PER3 ABCC5 IL1B EGR1 RPS19 RPLP0 EXOSC4 ADCY7 GCLC ZFAND1 TMEM160 CMTR2 LY75 ZNF43 P4HA2 ZNF474 DUSP14 CA13 PER1 LYL1 TENM2 FBXO39 BLACAT1 RPL18 ZMAT5 CTSB ANKRD50 GALR2 CTRC MB MYO5A H3C8 SH3TC1 DHRS1 HMGA2 ITPR3 PTPRZ1 GLUD1 BIRC7 CAND1 TRIM16 ALAS2 REP15 NAV1 CDCP1 HOXC10 ELAPOR2 MPST FERMT1 B9D2 COMMD9 RPH3AL SLC28A2 SMPDL3A TMEM158 MAOB PSORS1C1 ALOXE3 SCNN1D DES CEP170B PIEZO1 H3C10 HRH1 RASSF1 ODAPH LSMEM1 ANKRD46 MYBPC1 BTBD7 ULBP2 GPR161 IGFBP6 C22orf23 PRSS22 RBKS SERAC1 STON2 KRTCAP3 RNF212B EXOC6B ICAM5 FBXO2 SLC12A8 CYB561A3 DNAAF8 ADAMTS20 DDX43 NDUFA2 SLC35B2 NRXN1 CUX1 ZBTB45 COX16 FAM117B AFAP1L2 RPRD1A FXYD3 DBP ZNF627 NPM3 PPA2 NR1H2 MGST1 TRAPPC6B UCP3 ASS1 RPS4Y1 TMEM80 ABTB3 ZNF888 LILRA2 ZNF703 FGF9 GRAMD2B TPD52L1 ALG10 MROH1 SH3BP2 ARL14 B3GALT5 ADGRV1 NMU PGLYRP4 MAD2L1BP SLC22A15 KRT85 NPY2R WDR11 TDRD1 POM121L2 PIGZ ADCK5 GNB1L PPIC MZT2B TNNI3K QTGAL HS3ST3A1 PPP1R14C SLC16A3 VCPKMT TMEM127 RPS6KA1 CIMIP1 BMF AGPAT2 LRRC73 SATL1 C8orf44-SGK3 AHSP PLAC9 SMIM30 SPDEF IGFBP2 CHAC1 USP17L20 POU2AF2 ASPA CLDN18 LHX9 ZSCAN32 MAPK1 BNC1 OR5P2 LRRTM1 TENT5A SMIM14 GRIN2A MYNN TMEM42 TNFRSF21 PEDS1 RPSA MAP3K11 POLR2G CYS1 SLC49A3 HSPA2 SERTAD3 RNF112 GGT1 TSACC STON1 HSPA6 DUSP7 KLK9 KLHL36 MTCP1 MET APOA5 TYW5 TMCO6 PWWP2B PGAP3 NACC2 TK1 SLC13A5 RPS5 MPPED2 WNT10A STIMATE-MUSTN1 MX1 NIPA1 BAMBI ITPKC RASSF10 POC1A WDR90 PAX8 SETDB2-PHF11 BOLA2-SMG1P6 MYL5 CPAMD8 ANKRD63 TM7SF3 ST20-MTHFS SELENOW SESN3 DERA TRIP6 YOD1 STMN4 APC2 SCRN2 SLC16A1 ZC3H3 CCDC38 XIRP2 IL1A CTNNBIP1 AMMECR1L NPFFR1 THBS4 FBXL2 ELL3 IL34 SACS HLA-DQA1 HERC3 RAB43 SLC15A4 OPN3 KMT5C WDR83OS B3GNT3 PGP LPAR2 FOS ARRDC4 GSN TSPAN15 CLRN1 RPL34 PANX1 WDR97 TARBP2 CNMD GSTO1 ZNF320 H4C3 ACVR1C GJA1 RIMKLB PIGQ PSG7 ACY1 SRRM3 DCUN1D3 VLDLR CDRT15 MME LRRC20 GSS ZNF410 RALGDS RPUSD1 SS18 FMO2 HGFAC GABRE CMYA5 AACS LRRN4 MRPL23 SELENOV MR1 RNF19B SLC7A11 ACADSB KCNG3 LRFN4 APOC2 CYP3A5 TGFB3 ADAMTS13 SLC9A6 URGCP-MRPS24 SYNGR2 GLUL CDIP1 RNF24 SCAMP4 GPR68 ARHGEF3 HAS2 MYO5B MRPS26 ATP5F1B CIB1 PLEKHG6 ATG2A FSD2 CCDC144A SSNA1 ATP6V1D ID1 PDZD11 CLIP4 PRSS50 IRS1 RAP2C FAM162A ZBTB3 PDRG1 KPLCE MATCAP2 USP46 CLBA1 TFF1 KCNJ11 UQCRC1 BDH1 SERPINE2 CALCB GALR1 ANGPTL7 TMEM222 LY6D ERF ID2 MICOS10 TMEM106C RABEP2 CD302 PEX16 SEMA7A AGRN NIPAL2 FOLR3 CNTNAP2 SBNO2 SPOCK3 CNGA1 COXFA4 F11R KRT8 ADGRG1 SLITRK4 FUT1 NETO1 KCNH3 NCKAP1 MEFV FHIP1B C3orf52 LAMC3 HACL2 TDRP PRR5 USP43 ZDHHC7 RNF41 CDK18 KCNJ14 TMEM45A RBM12 SNRPB SIRPB1 FER1L5 GPR157 TNFSF10 FBXL8 CDHR5 FKBP8 CDK1 EPB41L5 LAMP2 RBX1 LEMD1 POU5F1B JPH1 DUSP8 GALNT3 CLTB CSF3R ZNF208 PUSL1 RPS14 TRHDE HSPB6 MAOA SLC35F3 PPP6C SPATA2L MLF2 DZANK1 ZNF140 ORC4 LRRC56 ZIC1 TOR1AIP2 SUSD6 SLC39A3 TP53RK MYL2 GSTO2 SRY TSGA10IP C16orf95 DGKB USP54 MBOAT7 PRSS36 GSKIP AMACR CLDND1 OSCAR CBLN2 ZNF773 TMEM89 CYP27A1 ANKRD30B RACK1 DALRD3 SAP25 LHX2 AP4E1 RAB38 CAMKK1 DPP8 SLC38A2 CCL7 CASP3 CHCHD2 PRELID3B NME1-NME2 ZNF562 PAPSS2 ADRB2 JAGN1 TFRC PITX2 MC5R LGALS3 C1D NUBP2 SLC37A2 FSCN3 BIVM-ERCC5 MACIR TTI2 MCOLN3 COPS9 CBR3 COL6A6 DHX32 EXT2 DDX6 DHRS9 FBXO44 DNAJB2 MYH7 PEX11B LIMK2 GPRC5C TELO2 KCNG2 ANAPC2 DPY30 IL36G APRT KRABD1 SLC31A2 GALNT5 CERS5 ADGRF1 KIR3DS1 TMX3 PKIA COX11 SLC39A14 IRX3 NRCAM SLC28A3 CLEC2B GALNT17 CGB7 SPRED1 ZNF319 EREG AZIN2 GAS2L2 SH3PXD2B AMFR PFKFB2 R3HDM4 ACTA1 NAIF1 COX7A1 FOSB CNOT8 RPL39 STRIP2 ALDH4A1 LAMA5 ARMC10 CTU1 SDC4 LNX2 RNF215 UBE2B TNFRSF10C STX6 BAD PSKH1 ELOB LGI1 ZNF770 PSMA2 SOX9 MRC2 DSE CLDN1 CASP9 TMX1 IL17RC LRRC55 PITX3 MAGEB2 HOXA13 TOLLIP ENO1 B3GNT4 FHIP1A MCOLN1 NDUFAF3 FAXDC2 GRIA2 TARBP1 ITGA8 TMBIM4 ITGB6 COMMD5 INKA1 SFT2D1 NOXA1 OSGIN1 IFT22 PEX11A GSDMC KLHL26 ZNF322 PUM2 SDR42E1 ZBED2 APCDD1L LURAP1 PEBP4 PRRG2 CREBZF MYLK4 PMM1 CA9 KBTBD3 ZSCAN31 PIWIL2 CROT DDTL SH2D4B RPL13 IRF6 KIAA1614 IMPA1 SLC12A4 UTY TEPSIN CRY2 IL17REL KCNN4 PEF1 CIAO2B DECR2 ZNF77 CKB PPP2R1B ALDH16A1 GJB4 SERPINB5 ATG9B PTDSS1 ZNF250 RPS18 VAMP3 NIPSNAP1 AASDHPPT SERPINB4 GJB5 ANAPC11 IFIT1 RELL2 RPS12 ENTPD3 SOCS6 OR52B4 GCAT STEAP4 SLC5A1 RELB TUSC1 CDKN2D SLC4A3 FAM86B2 PLXNB3 PLPP4 NUDT16L1 RIMS3 SMN2 POLB MUC5AC PRR9 GPX1 MYEOV LYPLA2 IL36RN SPATA6L PHC2 ABLIM2 SYTL1 COL7A1 LZTS2 IER5L FRRS1 NRL IKZF2 CIART GINM1 PLEK2 TRDN HSD3B7 EMC8 RHBDL1 ODAM NMNAT2 UROD MELTF RPA3 DNAI7 MTMR3 PRELP LRRC42 NUDT12 ALS2CL ASNSD1 MAGEA12 SPRING1 SLFNL1 ARSI ITGA6 TREM1 RBM14 CORO1C TGFBR1 TWF1 GNG4 ZNF467 PLXNB2 TPBG
